Paper: PMC13696173
Gene lists read by software from the paper's tables and supplementary files (Rummagene). Names were converted to human gene symbols, whatever the organism studied; row order is not kept.

Column: mmc2.docx-0-Gene
Genes (21): ANK2 BMP15 CCND1 CDK1 CDK2 CDKN2B CYP11A1 CYP17A1 CYP19A1 DGKQ FSHR GAPDH GDF9 GLI3 KLF7 LOXL2 PCNA RASAL2 REST RUNX1 STAR

Column: mmc2.docx-1-Gene_name
Genes (9): AKT3 ANK2 CAMK2D FOXJ2 KCNQ3 PACC1 PDE3A SMPD3 STK3
